Paper: PMC5522029
Source: Rummagene, which extracts columns of genes from supplementary tables. Genes are given as human symbols even where the study used another organism, and not in the table's order.

Column: oncotarget-08-41806-s002.docx-0-eTable1_List_of_genes_targeted_in_T200_platform
Caption: 663 mutations detected in the CLIA setting were also reported with the research platform. (**eTable 2 in the supplement**)
Genes (198): ABL1, ACVR1B, ADAMTS12, ADGRB3, ADGRL3, AKAP3, AKT1, ALK, AMER1, APC, AR, ARAF, ARID1A, ASXL1, ATM, ATR, ATRX, AURKA, AURKB, BAP1, BRAF, BRCA1, BRCA2, CARD11, CASP8, CBL, CD19, CDH1, CDH10, CDH11, CDK4, CDK6, CDKN2A, CEBPA, CHEK1, CHEK2, COL14A1, CPAMD8, CREBBP, CSF1R, CSMD1, CSMD2, CSMD3, CTNNB1, CYLD, CYP2C19, DAXX, DDR1, DDR2, DNMT3A, EGFR, ELN, EML4, EP300, EPHA3, ERBB2, ERBB3, ERCC3, ERCC4, ERCC5, ETV5, EZH2, FAM135B, FAT3, FBXW7, FGFR1, FGFR2, FGFR3, FGFR4, FLG, FLT1, FLT3, FLT4, FOXL2, GABRA6, GABRB3, GATA1, GATA3, GNA11, GNAQ, GNAS, HDAC9, HGF, HMCN1, HNF1A, HNF1B, HRAS, HYDIN, IDH1, IDH2, IGF1R, IKZF1, IL6R, IRS1, ITGA4, JAK1, JAK2, JAK3, KCNB2, KDM6A, KDR, KIT, KMT2C, KRAS, LAMA1, LRP1, LRP1B, LRP2, MAP2K1, MAP2K4, MAP3K1, MAP3K4, MDN1, MECOM, MEN1, MET, MITF, MLH1, MPL, MROH2B, MSH2, MSH6, MTOR, MYD88, NAV3, NCOR1, NF1, NF2, NFKB2, NOTCH1, NOTCH2, NOTCH3, NOTCH4, NPM1, NRAS, NSD1, NSD2, PALB2, PAPPA2, PAX5, PBRM1, PCDH15, PCLO, PDGFRA, PDGFRB, PIK3CA, PIK3CG, PIK3R1, PIKFYVE, PKHD1, PKHD1L1, PPP1R3A, PPP2R1A, PRDM1, PRSS1, PTCH1, PTEN, PTK2, PTPA, PTPN11, RAD51, RAF1, RB1, RELN, RET, RIMS2, RNF213, RUNX1, RUNX1T1, RYR2, SETD2, SMAD4, SMARCA4, SMARCB1, SMO, SOS1, SPEN, SPOP, SPTA1, STK11, SYK, SYNE1, SYNE2, TBC1D4, TET2, TGFBR2, TNFAIP3, TOP1, TOP2A, TP53, TSC1, TSC2, TSHR, USH2A, VHL, WT1, ZBTB18, ZNF536

Column: oncotarget-08-41806-s002.docx-1-eTable_2_List_of_concordance_between_the_CLIA_and_research_platform
Caption: 663 mutations detected in the CLIA setting were also reported with the research platform. (**eTable 2 in the supplement**)
Genes (30): ABL1, AKT1, ALK, ATM, BRAF, CDKN2A, CSF1R, EGFR, ERBB2, ERBB4, FGFR1, FGFR2, FGFR3, FLT3, GNA11, HRAS, IDH1, IDH2, JAK3, KDR, KIT, KRAS, MET, NRAS, PDGFRA, PIK3CA, PTEN, RET, SMO, STK11

Column: oncotarget-08-41806-s002.docx-2-eTable_3_Alterations_sent_for_validation; oncotarget-08-41806.nxml--Unnamed_0
Caption: 663 mutations detected in the CLIA setting were also reported with the research platform. (**eTable 2 in the supplement**)
Genes (13): AKT1, ALK, ATM, CDK4, CDKN2A, EGFR, ERBB2, FGFR1, FGFR3, MTOR, NF1, PIK3R1, PTEN
